Paper: PMC9776487
Source: Rummagene, which extracts columns of genes from supplementary tables. Genes are given as human symbols even where the study used another organism, and not in the table's order.

Column: cells-11-04116.pdf-6-Target
Genes (13): APP CNTN2 GAPDH GFAP NOTCH1 OLIG2 PLP1 SELENOP SLC1A2 TCEAL5 TF TRIM4 VCAN
